Paper: PMC9822106 (part 114 of 178)
Source: Rummagene, which extracts columns of genes from supplementary tables. Genes are given as human symbols even where the study used another organism, and not in the table's order.

Column: pcbi.1010761.s009.xlsx-Epi_GEMs-V4382
Genes (44): TCHP, STEAP1, EXOG, HEATR3, ERCC6L2, KCNE3, ZFYVE27, TRAF6, CD3G, CD8B, CNBD2, ERCC5, NMB, CCDC57, NR4A3, MAP1A, ALDOC, MAN2A2, PRKAG2, COL4A2, ENHO, PARP6, FAM199X, SLC36A1, ZNF778, ZNF83, TRPM2, NUAK2, ZNF628, ZNF251, CD1E, TMEM164, TMUB2, ACRBP, CYB5R5, METTL8, KIAA1143, CYP3A5, PDE7B, BICRAL, UBR1, TRAPPC11, NPRL3, TRIB2

Column: pcbi.1010761.s009.xlsx-Epi_GEMs-V4383
Genes (40): TRIQK, PIP5K1B, ZNF143, CGRRF1, TMEM245, SHTN1, SYNGAP1, JARID2, R3HDM2, TACSTD2, ARHGAP26, ZNF169, PPP6R1, RAI14, PTPRE, POLR3A, THBD, TBC1D25, ASGR1, ZNF500, NEDD1, B3GNT2, CD302, RHOT1, SGK1, PFN2, DUSP16, RNF170, FCGBP, ZNF100, LILRB3, ZSCAN25, WDR7, ARMH1, ZNF761, SERAC1, N4BP1, LYG2, CWF19L2, NT5C3A

Column: pcbi.1010761.s009.xlsx-Epi_GEMs-V4384
Genes (46): SPATA33, IRGQ, GLCCI1, NKD2, ULK4, ZNF304, TBK1, ZNF292, ZNF836, MIB1, RP2, SCX, PITPNM1, MESP1, ZBTB10, AVL9, ZNF527, DLL4, FAM43A, AGAP4, CHM, KLHL9, GPCPD1, XPO6, PROSER1, DHX37, IL6ST, ZGLP1, NBPF3, RDH5, ZNF335, CENPC, PNPT1, PUM2, ZNF75D, ATP1B3, CKAP2, APMAP, RLN2, TNFRSF10D, UCHL1, SLC35A3, NPIPB5, CCDC88B, RRAGD, CUL5

Column: pcbi.1010761.s009.xlsx-Epi_GEMs-V4385
Genes (42): SCLT1, SNAI2, BEX4, C11orf71, NACC2, LMO7, ANKHD1, CRCT1, PAXBP1, ULK3, SMAD1, NCF2, TNFRSF25, CNOT8, MBOAT7, CXCL9, HDAC10, FUT8, HAGHL, TNPO3, OSBPL11, LDLR, CCDC174, FIG4, CFP, RAB5B, RHOT1, C2, ARL4C, ZNF282, BTN3A1, MIB1, ZNF230, TXNDC16, CLDN10, CUL4B, BAHD1, AK9, PAXIP1, TNXB, CCR4, LPAR6

Column: pcbi.1010761.s009.xlsx-Epi_GEMs-V4386
Genes (41): AMTN, SMIM5, EHBP1L1, GLIPR2, PDGFRB, FRAT1, ATOSA, ZNF628, SLC35A1, CD226, LILRB4, TMEM143, ACYP2, ZSCAN18, TAGLN, FXYD3, CSTF2T, EXOC8, QTMAN, MLYCD, ZNF77, IRAK1, LTB4R, PLPPR2, KCNN4, CYB5R1, ZNF275, THAP6, CLDND2, SLC35E2B, XRRA1, CLDN11, FMO4, SLC2A11, SMC1A, IFIT3, SULT2B1, SPON2, KANSL3, YPEL1, ATP1B1

Column: pcbi.1010761.s009.xlsx-Epi_GEMs-V4387
Genes (41): MLYCD, BTAF1, BCDIN3D, DMXL2, HACD1, SZT2, RAMP2, KIAA0232, PPP1R9B, CEP192, ATP13A3, S1PR3, AFF1, ZBTB11, SLC8B1, LEMD3, TMLHE, GIMAP8, ZDHHC7, DDIT3, CA13, LHFPL6, PHF3, MPZL3, AOPEP, TLR5, HAGHL, ZNF654, HECTD4, TENT5C, MAP3K10, TBC1D10B, PPP1R21, NTNG2, MCM9, LTF, MARF1, PDP2, SHLD2, TCF7, AGO4

Column: pcbi.1010761.s009.xlsx-Epi_GEMs-V4388
Genes (40): RAB2B, GZMM, RBM27, NOMO1, ARHGEF2, ITPKB, TMPRSS2, S100A6, RGS18, VPS13A, UBA7, ACACB, GMEB1, EXD3, INSIG1, SOX18, ADGRE2, DPY19L3, SORBS2, CBLL1, EFNA1, KBTBD2, AQP1, WDR37, CDK6, SDR42E2, RBM48, BICRAL, NOTCH4, GK, CSF3R, ZNF382, BDKRB2, TFE3, ZNF28, TM4SF18, UBLCP1, OAF, WDR26, COG8

Column: pcbi.1010761.s009.xlsx-Epi_GEMs-V4389
Genes (40): GARRE1, PRKAR2A, TAFA2, ZNF726, ZNF514, TCIM, SCML4, NKRF, AP5M1, MAP3K1, SLC25A20, ZNF182, PDE6B, JAKMIP1, DYRK1A, TSPAN7, MBTPS1, PPP1R12B, DHRS1, CLEC4A, TFEB, MAML2, RNFT1, KAT2B, MCM3, AQP3, HSPBAP1, SMAD1, LRRC58, SLC9A8, INPP5F, CMPK2, STRADB, CST6, CCL11, KLRB1, ZNF395, DHX8, SERPINF1, CEP57

Column: pcbi.1010761.s009.xlsx-Epi_GEMs-V4390
Genes (46): PDGFD, SAMD8, CTSW, SLC16A4, IL13RA2, SDC2, AP5B1, EPHX2, SGSH, NEDD1, ZNF275, KLRD1, SERPINH1, APOBEC3F, BEND7, SGMS1, IL2RA, H4C8, COLEC12, FCGR1A, CYP24A1, OSTM1, EZH1, FBXO34, PRSS23, KIF3A, ZNF548, LMOD3, TNFRSF10D, PILRA, EGLN3, PRR4, DOT1L, TBKBP1, CCN5, ADM5, TNFAIP6, MRPL53, STAT5B, KLHL36, NSG1, HACD4, PLXND1, AUTS2, IRAK2, LPAR5

Column: pcbi.1010761.s009.xlsx-Epi_GEMs-V4391
Genes (39): CXCR6, ZBTB25, POLR2J2, AMT, TBCD, CFAP20, DYRK1A, RDH5, RNF135, SERF1A, CATSPERG, BCL2L11, JUP, POU5F2, CALCRL, ZNF248, IFT38, PGPEP1, SCLT1, MFAP2, USP10, TIAM1, AP4E1, NKAPD1, ARAP3, PHKA2, KDM7A, KANSL3, SYTL3, INTS1, RBM34, PPP6R1, RIC1, DPY19L3, MINDY2, IGFBP2, PHC2, STRIP1, ABCB1

Column: pcbi.1010761.s009.xlsx-Epi_GEMs-V4392
Genes (37): RNASE1, ASCC3, MLLT11, KANSL2, SUZ12, ZNF844, GRHL1, CDK6, TNFSF14, AP1G1, SLC16A7, RRM2, RNF103, HSPBAP1, CAPS, NRP2, H2BC11, JUP, ZSCAN12, SPTSSB, MPP7, GMIP, ZNF524, AGFG1, SDC4, NUP210, FAM174B, ZNF546, AP3S2, NFAT5, NECTIN2, ARID3B, NAB1, HSPA6, MLXIP, MIOS, SPMIP4

Column: pcbi.1010761.s009.xlsx-Epi_GEMs-V4393
Genes (44): ZNF891, TTL, IL10, CEP126, TPM2, AGO1, PLAT, PRDM1, SDR42E2, SLC7A5, ASB1, TRAPPC2, FBXL5, WDR83, PLCL2, FBRSL1, CACNA2D3, PDE7B, NGLY1, FBXO42, CYB5D1, ZFYVE27, JAK2, IL10RA, LIPT2, ZNF778, FANK1, RFX3, CYSLTR2, CD40LG, USP36, CHST15, MYEF2, GIMAP7, HMBOX1, ARHGEF11, IRAG2, NDRG2, CTDP1, ZNF764, TBC1D25, NAIF1, JAZF1, DUOXA2

Column: pcbi.1010761.s009.xlsx-Epi_GEMs-V4394
Genes (44): USP53, SOCS7, DGKQ, RRM2B, EXOSC6, NPIPB4, FASTKD5, GSN, SLFN13, C2CD5, LAMC2, LILRB4, SPRR2A, ANKMY1, BMPR2, CNFN, CTSD, MSL2, ARHGEF37, SECTM1, SLC8B1, RPRD1A, STEAP2, ZNF747, NECTIN4, AKR1B10, CHIT1, TBC1D31, LIX1L, TARS3, TMEM60, PKN2, ITPRIP, NF1, MAP3K3, ARL8B, NAALADL1, SLC25A53, GSTM3, GPALPP1, CHORDC1, PANK3, MYSM1, NIBAN1

Column: pcbi.1010761.s009.xlsx-Epi_GEMs-V4395
Genes (42): GSDMB, GNA15, SOCS3, ANAPC1, ZNF518A, C11orf96, TUT1, ARMC2, ADAM12, TUT7, NCR3, GFOD1, FMO4, ZNF671, RAB27B, SCAF8, SH3TC1, MYL9, SPOP, GPR132, TMPRSS11A, ZNF551, CHSY1, FKBP11, ASGR1, BKGD, ATP6V1E2, UBASH3B, ZNF8, HS3ST1, PIK3R1, C2orf68, CHM, RBM15, S100A9, GSTP1, NADSYN1, TTC31, TMLHE, TIPE1, MNMIP1, SOSTDC1

Column: pcbi.1010761.s009.xlsx-Epi_GEMs-V4396
Genes (42): VIPR1, HSPA6, ELF4, MPP7, DAPK1, BACE2, ZFYVE26, ARHGAP26, KCTD7, SLC22A15, MAGEE1, MATN2, ACBD4, C1orf162, CAPN7, ZDHHC18, CMTM2, LEMD3, DDX10, LRRC8C, SLX4, MLLT10, PRMT9, ZNF875, MMAA, TSPYL4, PALMD, SPATA33, LHFPL6, OTUD7A, WRN, SMARCD3, TUBD1, TNRC18, EIF2AK3, KCNMA1, ANKH, DMXL2, TNRC6C, FYRD1, NFATC2, DIAPH2

Column: pcbi.1010761.s009.xlsx-Epi_GEMs-V4397
Genes (41): BRSK1, STK38, MCOLN1, FGD2, FBXO46, FBXW8, POU2AF1, VMAC, CHRNB1, CLEC4A, PILRA, ATP1A3, TPM1, FAM91A1, NRIP1, ASCL2, HEMK1, ARID3A, ZSWIM4, IL18R1, STRN4, SORD, CMTR2, BMF, SETD4, SMIM22, MBTD1, PREPL, SYNPO2, DENND6A, ZNF516, ZMYND11, CCL2, ZKSCAN2, ABCG1, DUS2, LYSMD3, KRT78, HSH2D, HEPHL1, FBXO31

Column: pcbi.1010761.s009.xlsx-Epi_GEMs-V4398
Genes (42): RGPD5, SPINT2, CLN3, SUMO4, RP9, BEX2, FNDC3A, ZSWIM9, NUP50, NR3C1, DIAPH2, KCTD2, FLT1, BTN2A1, TMEM260, PNP, KMT5C, ZNF16, IGSF8, NFIL3, KRT18, KIF20B, APOL3, RUNX2, RELT, INO80B, SZT2, ZNF224, ZNF700, U2AF1, PGPEP1, DIPK2B, URGCP, PTTG1, EGFL7, C3orf38, PTPRB, MMGT1, ARHGEF6, ACCS, TRAPPC14, CTDP1

Column: pcbi.1010761.s009.xlsx-Epi_GEMs-V4399
Genes (46): TCAP, TSLIG3C, MDK, C2CD3, TMEM143, LEPR, SLC6A14, MAN2B1, PADI2, RP2, TRIM21, CYB5D1, OAS2, CNBD2, KDM1B, H4C16, ZNF786, CHKB, MYL5, PTBP2, RBP7, ZNF317, ZRANB1, TRIM73, ZNF329, TMEM127, USP33, RUNDC1, RORA, PER1, RDH5, AEBP2, ZNF783, RETREG1, C1QA, DNAJB1, ARHGEF26, CEP120, FRMD3, ATP11A, EGLN3, COG2, OSBPL11, JAG1, ACTL8, LRRC37A2

Column: pcbi.1010761.s009.xlsx-Epi_GEMs-V4400
Genes (46): VIM, HBA2, CGAS, TUBE1, RNF43, PARP12, RBSN, STRADB, ANKRD37, TAB2, NUP107, DGKQ, ZNF407, DCLRE1C, ARIH2, H1-4, RARA, WDR59, TRIM35, FNIP2, PRAM1, ALG11, U2AF1L4, SLC24A1, GPR183, IFIT1, FMO5, C2, TFEB, NOTCH3, GON4L, AMN1, SH3BP2, RELT, CNOT10, TTC21A, MROH1, TMX3, FGF7, RASA4, MT1G, ERCC5, KCNMB3, PDE4D, RP9, ENHO

Column: pcbi.1010761.s009.xlsx-Epi_GEMs-V4401
Genes (45): COQ10A, CITED2, MBTD1, ITGA2, HPS3, SLC8B1, NKRF, ZNF155, SACM1L, RHOB, HSPH1, HFE, GAS6, PCMTD2, C19orf38, B3GNT5, NCKAP5L, DENND1A, NBPF14, ASXL2, B3GAT2, MEF2C, GCNT1, SLC9A6, C1QA, NUP107, ACKR1, STK32C, MNMIP1, ZFP30, VPS54, CALCRL, ST3GAL2, PLEKHB1, MIGA1, TSPAN4, VAV1, NR1D2, HES4, SLC60A2, GTPBP1, RRN3, TBL1X, ICA1, RHEX

Column: pcbi.1010761.s009.xlsx-Epi_GEMs-V4402
Genes (43): SC5D, CD74, NNT, ZDHHC17, CLASP2, C1QTNF3, ADAM12, SMKR1, MLYCD, CHRNB1, PTCH1, TENT4A, ABHD13, TCOF1, GAPT, BRAF, PIGB, ZNF569, PHC2, TRERF1, SSTR3, NLRX1, DEFB1, PTGS2, PTPN12, SLC36A1, ZNF280C, SH3BP2, SRGAP2, NCR1, CHIC1, PTGER2, MKI67, SEMA6A, POLR3E, UBE2W, AP3M2, DGKD, RAB20, TLR2, TVP23C, ZBTB16, MYL1

Column: pcbi.1010761.s009.xlsx-Epi_GEMs-V4403
Genes (44): TMEM87B, GPR18, MBD2, TF, DUOX1, TRRAP, IL6, ECD, NAPEPLD, UTY, TSPAN4, SENP7, ZNF281, ZNF592, FKRP, BRF1, POLK, RXRB, METTL15, TNFAIP6, ENTPD4, IFT38, SLCO2B1, KPNA5, KCTD12, TTLL3, IL32, LTO1, AMT, SGSH, AMN1, TBXAS1, NRF1, BTN3A1, KRT19, RDH5, STRADB, N4BP2, EP400, FBXO46, ABCC1, ADPRM, ABCA2, CD79A

Column: pcbi.1010761.s009.xlsx-Epi_GEMs-V4404
Genes (33): PLA2G7, ZBTB10, RNF6, EIF5A2, SPOPL, TNFAIP3, B3GAT1, SCN1B, CUX1, CRABP1, NELL2, SLC8B1, CAPN12, TMEM260, NECTIN2, ZNF814, PDE12, ZNF7, ZNF592, GDAP2, MITF, PI4KA, FCMR, CEP290, SPATA33, RND1, CCL5, OSTM1, PKIB, KLK8, TLR4, CTBS, DTX3L

Column: pcbi.1010761.s009.xlsx-Epi_GEMs-V4405
Genes (43): CA2, TTC9, SUMO4, NFKBID, HHAT, CTBP2, ID3, GZF1, PCNA, DNHD1, ATMIN, XPNPEP3, GSTM3, BBS2, ZNF253, SYT15, ACOX1, NDE1, PLA2G6, ZZEF1, TNNC2, ZNF420, B4GALT5, CLDN7, CEP295, HAS2, AMPD3, ASS1, ATP1A3, SMAD7, TMEM45A, SLC12A6, CRISPLD2, ZNF273, TMEM63A, GCSAM, RALGAPB, ITGAE, JAZF1, BTN3A3, VSTM1, IL13RA1, TP53INP1

Column: pcbi.1010761.s009.xlsx-Epi_GEMs-V4406
Genes (42): CD86, STX17, FCSK, KIAA1143, TINAGL1, NEU3, GPR35, AP1S3, CD83, PDE4D, DOCK10, NEO1, HSPA1L, SRGAP2B, MYO5A, NBPF15, SLC9A9, METTL3, HLX, TLR5, IRF2BP2, TRABD2A, MSLN, DCAF15, HMOX1, PFN2, GALNT2, DMXL2, IPCEF1, CLEC10A, TIPARP, ARK2C, PLXNB2, GMIP, CCDC7, TENT4A, OPRM1, GOLGA4, HENMT1, CAMTA2, GJB2, KANSL1L

Column: pcbi.1010761.s009.xlsx-Epi_GEMs-V4407
Genes (40): RBM22, TENT5A, ITGAX, L1TD1, NUFIP2, DNAJB4, PAPOLG, MAP3K14, COXFA4L3, KLHL28, MAN2A1, CC2D1A, ZNF677, RAB31, MED14, SLC27A2, GPR160, UBLCP1, TMEM100, SLC39A10, RPS6KA5, TCTN3, QPCT, PI4KA, LAMP5, SOBP, PRKCA, NDE1, SLC39A9, BROX, CISH, SPOCK2, ZNF678, CCDC18, DCAKD, PTX3, GADD45B, NBPF14, SGTB, ANXA1

Column: pcbi.1010761.s009.xlsx-Epi_GEMs-V4408
Genes (42): KLHL36, SLC2A11, STX3, MLH3, GNG8, B3GAT2, DSP, MYO1F, RP9, ADGRG1, MAN2A1, DIPK2B, FEZ1, FAM217B, PDE4D, ABCC10, FYRD1, TMEM143, HAL, SH2D2A, CLIC5, SMOX, TRAPPC9, MESP1, POLK, SNAI1, SULT1A1, ZCCHC10, VPS53, TYK2, CDKN2D, CNOT10, CAMKK2, MIDN, ZNF773, HMOX1, RAB21, ARFGEF1, LPCAT2, C11orf71, HILPDA, MPZL3

Column: pcbi.1010761.s009.xlsx-Epi_GEMs-V4409
Genes (40): NBPF19, TBXAS1, LAX1, EGFL7, ZNF75D, EFNA5, YJEFN3, KAT2B, STS, DHX58, MT1E, RAB3D, ZNF91, MON1B, MCM3, SPATA13, SBNO1, KIAA0825, RAP1GAP2, PROB1, TUBB2B, RELT, ANKRD22, ACSS2, CLOCK, PLAGL1, GAN, UBASH3A, APOBEC3G, CDCA7, ZNF761, WRN, PODXL, H2AX, MAN2C1, CENPW, ITPR1, AGAP4, DRC2, NPIPB15

Column: pcbi.1010761.s009.xlsx-Epi_GEMs-V4410
Genes (46): BAHD1, KIF1B, PRRT2, CXCL6, NIBAN1, CLCN6, CLN3, BORCS5, ABCA1, IL11RA, PTP4A3, LYRM1, GZMK, CEBPA, ASF1A, MED14, PCDH12, ANKRD42, SLC38A10, SIGLEC10, ZKSCAN1, GUCY1A1, TNFSF13B, TNFSF15, IPO8, MIIP, ACSL6, NOTCH1, DNAJB1, ZNF587, NEK4, NAF1, CNN3, LEAP2, ZNF18, CARS2, FBXO31, IGFBP4, ZSWIM8, TLE3, CTBP1, ZNF347, IRGQ, ZDHHC1, TFE3, ATP10D

Column: pcbi.1010761.s009.xlsx-Epi_GEMs-V4411
Genes (43): ZNF624, BANK1, PSEN1, BEST1, ING5, PTP4A3, ZNF891, USP11, MNMIP1, SMIM1, CAVIN3, FBXL5, MDFIC, TM7SF2, GLE1, TATDN2, ZYG11B, KRTDAP, VHL, PITX1, ROBO4, SIMC1, PPM1M, KRT80, TRIM52, MROH8, CEP350, KRIT1, SFXN5, ASXL1, CDKN2AIP, P2RY14, ITPK1, ARSA, ZNF738, TMEM200A, MAN2B2, PPFIBP1, ANKRD44, USP36, PHLDA2, WDR82, SAMD9L

Column: pcbi.1010761.s009.xlsx-Epi_GEMs-V4412
Genes (43): PRKAB2, PDGFRL, C3AR1, CFB, AMPD3, P2RX5, H2AX, SHISA2, ZNF417, SMAD1, B4GALT1, HINFP, RP9, ZNF836, PHLDB3, LIF, ASS1, NIPBL, SHISAL2A, HYCC2, MMP1, FRZB, TMOD1, XAB2, BMAL1, ASF1A, DIP2B, GFI1, NEK8, GIPR, NFE2, CYP1B1, DNAJC13, TBC1D19, SLFN11, ZBTB24, CLK4, INTS3, CD69, SLC16A4, CLK2, POLR3E, PPP1R3E

Column: pcbi.1010761.s009.xlsx-Epi_GEMs-V4413
Genes (41): ZNF225, CIART, USP24, CD226, FABP5, ZBTB33, SERPINF1, KMT5C, CD81, IRGQ, PHF6, PHF12, TMEM229B, LILRB3, CLN3, UNK, SNIP1, IDNK, CXXC5, PDZK1IP1, DHFR2, TIPARP, NT5C2, PRKCH, VAV1, PCSK1N, YY2, GSDMB, SAMD3, VPS18, DENND4C, NR2C2, DUSP10, SHLD1, APOBEC3D, LAT2, PABPC3, ZNF8, LETMD1, LOXL1, ZNF41

Column: pcbi.1010761.s009.xlsx-Epi_GEMs-V4414
Genes (45): ODAPH, AFF1, RNF6, VTI1A, CHN1, STAMBPL1, THAP7, SCO2, GABBR1, DRC8, WDR37, ORMDL3, SLC25A40, SIGLEC10, DUSP6, PREX1, RAB11FIP4, TBXAS1, SEZ6, STRN, CLDN15, ZNF628, DTX3L, MYBL2, KCNK12, HPS3, PPP6R1, RNASE7, MAPK11, GLIPR2, ARHGAP11B, SORT1, CXCL10, NEK5, GAK, MAGEH1, GATAD2B, MED16, NNMT, NLK, LCORL, HECTD4, PCGF3, UGGT1, BIRC5

Column: pcbi.1010761.s009.xlsx-Epi_GEMs-V4415
Genes (43): H1-3, TBC1D4, CCDC71L, ZNF527, ZNF546, GTF2IRD2, SSX2IP, ZNF121, MAP9, ZNF875, RBKS, DUSP14, SEC24C, SYTL2, SMAD1, TMEM86B, BCKDHA, BNIP3L, ZSCAN26, ZMAT3, NACA2, KIAA0232, CCDC174, SAP30, TRIM8, ZNF141, ZNF493, PDE6G, SOCS5, ADAMTS2, ATE1, MXRA5, NEK8, ASTE1, VPS13D, OAS2, GPR137B, GPAT3, NFATC1, SMOX, NCF2, LY75, PDPR

Column: pcbi.1010761.s009.xlsx-Epi_GEMs-V4416
Genes (43): ME2, EPS15L1, SGMS2, DIRAS3, VPS45, RAP1GAP2, RAD54L2, ARHGEF2, ADAP1, CORO7, CUX1, PXYLP1, FEZ1, GABARAP, FGD2, AGO3, SLC2A13, AKTIP, STXBP3, LMO7, RNF44, CPLX1, CHD8, WAPL, PROSER3, BTN2A1, ZNF134, LY6G5C, ZNF786, OSBPL7, ALDH2, ATXN1, SGTB, DYNLT2, PXK, ID4, EXOSC6, NBN, MMAA, IL1B, ZBTB10, BLTP3B, GPR35

Column: pcbi.1010761.s009.xlsx-Epi_GEMs-V4417
Genes (42): ACVRL1, FAM184B, CRTC1, ABCB7, ZNF318, C11orf96, BBIP1, TPPP3, MPV17L, NUAK1, RNASE6, GEMIN7, TNFSF10, AKAP17A, TTC9, RASGRP3, RABEP2, C2orf76, ERGIC1, KLHL25, NUP50, CWF19L1, SNIP1, ADRB2, STAT4, B3GAT1, ZBTB18, CPNE2, JAML, ZNF597, FRMD8, DENND6B, TIPE1, CD8B, SYK, GIMAP7, NR4A1, HSD11B1, MAP3K5, ATOSB, FOXO4, L3MBTL3

Column: pcbi.1010761.s009.xlsx-Epi_GEMs-V4418
Genes (39): ARHGAP12, CSTB, COL6A1, MAU2, RNASEK, ZFP30, ERAP1, EXOC1, NTHL1, TIRAP, MAFK, ZNF236, NR3C1, KANK3, CLCA2, CMKLR1, NRP1, STK39, RASGRP3, CTSW, SLC9A9, ZBTB22, IDO1, SLC4A7, LBH, SETD1B, MED17, ZNF263, SEC23IP, RELCH, PUS7L, KICS2, ZFAND4, GDPD1, POM121C, TPM1, IP6K1, GOLGA8A, ATP2A3

Column: pcbi.1010761.s009.xlsx-Epi_GEMs-V4419
Genes (45): TGFBR1, POLI, ALDH3B1, ZBED4, SNX29, ZNF254, LMTK2, TLR10, MAML1, GALNT11, CD8B, TSC2, CCDC32, BLOC1S6, CNTNAP3B, PAPPA, DENND2C, ZEB2, CALHM2, RC3H2, ATAD2B, PARD6B, SMARCD3, ANKRD28, FUCA1, POLM, SLAIN1, RBM14, BLOC1S3, SYK, TBCCD1, SLC25A42, ZSWIM6, ZFP30, NSUN6, PNP, STAT5B, ACTL8, ZC3H12A, KLF10, C12orf76, PBX2, HNRNPLL, EP400, EED

Column: pcbi.1010761.s009.xlsx-Epi_GEMs-V4420
Genes (42): OPN3, BCL9L, RUNX1, IL1RAP, GATAD1, HSF4, PXK, DNAAF9, NCF1, FCRL6, CUTC, TFE3, ADAP1, APLN, RGS14, TRIM4, PTMA, RPS6KA5, CDK13, DUSP4, ZNF568, TNFSF15, ITGA2, GNG4, FCMR, RECQL, BRF1, TOPORS, SLC37A3, ABHD3, TNFRSF21, CTC1, ADCY4, MYB, HDAC10, TNFRSF13C, ABCD1, PERP, TRIM41, LAMB1, PRELP, FMNL3

Column: pcbi.1010761.s009.xlsx-Epi_GEMs-V4421
Genes (44): HIP1, ZMYM6, NAPB, ZRANB1, APCDD1, DDX3Y, ZNF514, SSBP3, GK5, SNRNP48, AKT3, SCAPER, MSH3, ATP7A, ALG11, TRMT10B, ZC3H12D, HERC3, ASCL2, SIN3B, OTUD7A, CDK5R1, NBPF10, SLC25A20, COL13A1, VMAC, AVL9, TLR1, KCNMA1, FBXL4, EREG, SRGAP2B, JUN, RFX1, PTGDS, OSM, CHSY1, FHL3, ZFYVE16, TCIM, HHEX, LGALS7B, PTAFR, C5orf22

Column: pcbi.1010761.s009.xlsx-Epi_GEMs-V4422
Genes (45): LMNA, LILRB3, FLT1, SPINK2, CFAP20, PHF21A, NKG7, FBXW11, TOP3A, GIMAP6, SIT1, REV3L, PBX4, SERF1A, TRIM23, PCYT2, ZSCAN26, BRAF, TMCC3, RNF125, C2CD5, SERTAD2, ANKRD52, ATF7IP, TCF7L2, ZNF783, UBE2Q1, PKIG, WDR76, RFESD, ZNF254, TRIM5, IVL, PDLIM4, SFI1, PRR7, JDP2, R3HDM2, MYH11, POSTN, APC, SLC7A6, CYP27A1, NPIPA1, ARAP1

Column: pcbi.1010761.s009.xlsx-Epi_GEMs-V4423
Genes (46): NLRX1, GTF2IRD2, GIGYF1, UVRAG, FAP, NPRL2, DXO, BRCC3, SUGCT, ZNF318, FUT4, VAMP1, TUT1, LRRC69, GALNT2, RIPK2, CLMN, TCF4, DIP2B, RBM45, NRAS, ARNT, PGAP6, CDC20, PDLIM4, AP4E1, ARHGEF37, PHACTR4, HIPK1, MAFK, ALDOC, SPG11, TFPI, CDAN1, SLC10A7, CAMK2D, EGR3, F8A3, ZNF92, ZSCAN5A, ARHGAP24, DPT, R3HCC1L, KRABD2, PPP1R12C, PARP16

Column: pcbi.1010761.s009.xlsx-Epi_GEMs-V4424
Genes (45): MIA3, RREB1, JADE1, CD34, PTPN9, CRTC2, ZNF180, SGMS2, CRABP2, S100B, ZNF430, PTGIR, PLXND1, ZNF879, KLF12, PHF7, SRRT, SLC39A8, SLC16A13, RORA, ABR, ZNF251, ZMIZ1, BRWD3, EED, DMAC2L, TSPAN1, KIAA0586, RNF146, SRBD1, CHI3L2, C2orf42, STK32C, NTHL1, FAM76A, SLC9A8, BICRAL, CCPG1, JHY, ZNHIT6, TMF1, PTPRE, CRCP, TNRC18, RECK

Column: pcbi.1010761.s009.xlsx-Epi_GEMs-V4425
Genes (44): NCOA6, ADAMTS10, PIGA, APP, PGAP3, CSTF2T, SLCO3A1, GNG7, ZNF700, MMP14, DOP1A, IFI44L, PASK, RPS6KB1, TMEM100, CRLF3, WDR73, QRSL1, TDP1, CFB, GNB5, PHKG2, TMUB2, IKZF5, ITFG1, ZKSCAN3, MFAP2, ADRB2, SLN, PTCD3, NSMAF, GCNT1, FBRSL1, LENG1, MIGA2, TSGA10, CTC1, MTHFR, BCL3, CHML, CEACAM4, VEZF1, RBM12, USP7

Column: pcbi.1010761.s009.xlsx-Epi_GEMs-V4426
Genes (42): NBAS, ZXDC, ZFHX3, SPRR2A, AZGP1, ZDHHC1, FBLN5, ZFP91, MFAP4, ZNF41, ITIH5, CREB5, FXYD6, ACRBP, NICN1, RINL, SGSM2, RGS3, CBR4, SPATA6, ABL2, DDX39B, PHF21A, PARP12, EDN2, KLHL36, PPIP5K2, PKIB, SNIP1, ALG13, NFKB1, PAQR7, ATP6V1A, FIZ1, DEFB1, ARHGEF11, SLC35E3, AGAP6, KLHL20, CBL, ZNF292, TCTN3

Column: pcbi.1010761.s009.xlsx-Epi_GEMs-V4427
Genes (43): TFR2, VPS54, SMPD1, PRDM15, TDRD3, LAMP5, LEMD3, TMT1A, ACADSB, MRI1, DGKD, RNF146, ZNF606, GADD45B, GTF2H2C, PLB1, G2E3, RUNX3, SPTBN1, DOT1L, ITGAE, MPZL2, PPIF, TAF4, CD72, LEPR, ARMC5, CYSLTR1, FOXO1, TCTN3, QRICH1, CCL5, TNNT3, OVOL1, NRAS, HS3ST3B1, KAT8, NPAT, CD27, ZFP62, SPATA13, MRPL38, PDGFRL

Column: pcbi.1010761.s009.xlsx-Epi_GEMs-V4428
Genes (44): PRSS22, ASPN, RHPN1, AMPD2, LCAT, UMAD1, ERMP1, ATG2B, ZCWPW1, TEP1, NPEPL1, AKAP11, DAGLB, TUG1, CPAMD8, TSPAN5, RPS6KA3, ABTB3, RELL2, BTN3A1, STAC3, CYP1B1, ZNF426, FAM53C, ZXDC, PATZ1, MTMR1, CLDN14, S100P, SUZ12, CHERP, REM2, MED14, NAF1, HK2, ZNF227, EDEM1, C1orf54, IFITM3, CLDN1, HOXB4, GNG2, CIART, PCYT2

Column: pcbi.1010761.s009.xlsx-Epi_GEMs-V4429
Genes (46): TAF4, MAP4K5, SLC46A3, AP3M1, SNRK, HMG20A, KRT75, POFUT4, EDN2, METTL16, LILRA6, LIM2, CHIC1, NINJ2, SUPT3H, NPIPB15, SUSD1, NRIP1, KCNN4, ZNF554, PSD4, ESR2, ARRB1, HSP90AA1, PPP2R5A, SNRNP48, TMEM176A, LGMN, CCDC57, TRAPPC9, ZNF747, SELENOP, CD1E, UBAP1L, ABCA1, RUNX1, PLEKHA1, ZNF577, LRRC26, SECTM1, CHD7, GAPDH, ASPHD2, MDM4, ZFAT, CITED2

Column: pcbi.1010761.s009.xlsx-Epi_GEMs-V4430
Genes (41): MESP1, IL32, SHISAL2A, GTF2IRD2B, AGFG2, BCAT1, SCGB1A1, TPCN2, ARPIN, PIK3CD, DENND1C, AEBP2, PRPS1, RETREG3, GNG2, NPEPL1, SUPT6H, SNTB2, RPS29, TNKS2, PAQR3, ATXN7L2, SLX4, TTF1, ULK1, SPRTN, YLPM1, INPP5A, ENG, SOSTDC1, ASB2, MIA2, GSK3B, TC2N, EFEMP1, DLL4, ABCB10, CHRNE, WDR89, SULT1A1, PRAM1

Column: pcbi.1010761.s009.xlsx-Epi_GEMs-V4431
Genes (44): MRC1, SAXO6, SIRPA, FANK1, AGFG1, HDAC7, S100A7, ZMYM6, PGAP1, LDLR, OVOL1, FAM43A, IPMK, UBE2C, BCL6, DDHD1, UNK, PTGS2, SMCR8, ADAMTS6, DRAM1, ARL4A, PLB1, RAB12, TIPE1, TMEM135, DMXL1, TPPP3, ZFPM1, ZNF814, RCOR1, ABHD10, VNN2, NOMO1, PDE4D, SSX2IP, ZNF738, EEIG2, PRKACB, MNT, CFH, NHSL2, GATD3, KLHL12

Column: pcbi.1010761.s009.xlsx-Epi_GEMs-V4432
Genes (43): CAPN3, ZNF516, FMNL3, RUFY2, PCNX2, VPS26B, SLC2A4RG, TMED5, KMT2B, STARD3, ETV2, ZNF280B, PDE4DIP, CD83, BBS2, FHIP1B, ACSM3, SYNJ1, MRPS24, TSHZ1, CES1, FANCA, ZNF525, PRR5, SHISAL2A, SPINK6, HEMK1, CCL20, CALHM6, OTUD3, TNFSF10, ABCD1, MED14, NAF1, SRF, GNA13, LCE3D, ECM1, SOCS5, ZBTB2, IPO8, FAM110A, FTL

Column: pcbi.1010761.s009.xlsx-Epi_GEMs-V4433
Genes (41): ZNF582, TRIM23, GALNT1, TUBA1C, SNX20, KIDINS220, IL6R, ARAP3, SLF2, GJA1, EPHB6, PXDN, TNFRSF10A, PHLDA2, ABCA7, ARHGAP1, ADM, PTPN9, UVRAG, RNF4, TGFBR3L, SYNPO, DCAKD, ABHD3, SH3BGRL2, SAXO6, PRDM15, EAF1, OTULINL, POC5, KLHL3, RNF138, FHL3, GCH1, CLDN1, CTSD, CEBPA, JAK3, TBKBP1, FGFBP2, ZNF282

Column: pcbi.1010761.s009.xlsx-Epi_GEMs-V4434
Genes (37): SLFN12, COL4A1, DENND11, ZNF124, FANCA, NCOA6, OSGEPL1, SLC6A16, AMPD2, MUC1, TRPM7, TRIM52, HERC3, LY75, TMEM140, LIG4, ADPRM, MEX3C, MEF2D, MTSS1, NCOA1, ATR, NPTN, TSPAN2, STIM1, STAU2, RNF14, GPRASP1, BCAS3, TOPORS, ZNF552, DHRS3, CALHM2, LASP1NB, AP4S1, JCHAIN, STAM

Column: pcbi.1010761.s009.xlsx-Epi_GEMs-V4435
Genes (42): ARMH1, PIAS2, HMGB2, PGM2L1, STXBP3, PPIP5K2, SEMA6A, ZNF571, PHF7, RHOQ, RHOBTB3, RPAP1, ZNF417, MCM9, HAL, JADE1, HSPA2, PTP4A3, KLHL24, DAB2, TOP3A, SYNM, THBS4, GCNT4, PCIF1, OSGIN2, TUBGCP5, TYMP, LETMD1, JAZF1, SH3BP2, AEBP1, PDLIM5, NSF, C1GALT1, USP9X, ITGA5, JMJD6, GMEB1, RAB5B, SPRY1, FAM3D

Column: pcbi.1010761.s009.xlsx-Epi_GEMs-V4436
Genes (43): HSPA6, TTC7A, PIEZO1, ZBTB1, PRKCH, ADGRG5, SPRR1B, MT1M, AASDH, RABL2B, CXCL16, TNFRSF25, URI1, NCCRP1, MAGEE1, CD70, FOXP4, ANKMY1, WDR59, TLR4, ZFP90, PRRT3, CARS2, RBL1, RABGEF1, GLYR1, DPYD, OSGEPL1, PDGFA, ABCC10, TTBK2, RCBTB1, PILRA, ZNF136, VWF, ACADSB, CRIM1, FGFBP1, PHLPP2, BTN3A3, ZSCAN25, MINDY2, SLC39A8

Column: pcbi.1010761.s009.xlsx-Epi_GEMs-V4437
Genes (42): TSPAN1, PPP1R3D, ZNF461, WDR76, SLC5A3, PKIB, C12orf60, HPSE, MAP3K14, CKAP2, TMC5, TIMP3, MAN2A2, KPNA5, DHX30, USP24, FAM174B, MFAP2, SGK3, TRAT1, ZCCHC8, THAP2, VPS18, STAT2, RSAD1, CYP3A5, CHRNE, SLC36A1, NCOA2, TRIM21, IRAK3, CDA, EPS8, GTF2B, ZNF417, ZMYND11, PGPEP1, INO80B, ZC3H12A, FAM25A, WDR44, RFX7

Column: pcbi.1010761.s009.xlsx-Epi_GEMs-V4438
Genes (44): KRT81, MAPDA, PLXNA3, TATDN2, USP19, WDR82, MMRN2, TAS2R4, EFNA5, HEMK1, CMTR2, LYRM9, R3HDM1, LAX1, ZNF264, TESC, PIM2, LYAR, PHKB, NVL, COG1, ACKR1, MEMO1, SWT1, CRACR2A, LOXL2, VPS50, CHIT1, APOC1, KCNMB3, GRB10, ATXN7, ZNF652, CCDC159, SDC1, PCOLCE, MMP1, ACER3, CDK10, ABAT, CEPT1, UHRF2, RAF1, KLF5

Column: pcbi.1010761.s009.xlsx-Epi_GEMs-V4439
Genes (41): EBI3, NRIP1, IGF2R, ICA1, FAR2, MBD2, PSAP, ZNF540, MAN2B2, CHN1, SLCO2B1, SOBP, ACTA2, BRCC3, CA9, IQCB1, LTN1, STK32C, ZNF561, LRRC27, F3, FAM199X, CWF19L1, CPNE2, IKZF3, KCTD2, TIPARP, KCTD13, VMO1, SWT1, LYN, TOP2A, MXRA5, JAG1, FAM25A, SMARCD3, WWP2, RALGAPA2, CCL28, S100Z, GPX3

Column: pcbi.1010761.s009.xlsx-Epi_GEMs-V4440
Genes (41): VAV1, SOCS5, MYBL1, FPR2, LPCAT2, CXCL5, STC2, TRIM13, PCOLCE2, ZNF284, PITX1, TRPM2, ATP10A, ADCK1, SOD2, HIPK2, LPAR5, TBC1D2B, KMT2C, TNRC6C, TRIP12, PHTF2, RNF19B, DENND4B, ZNF155, CALCOCO1, NLRP1, MT2A, ZDHHC7, EPS8L1, ZDHHC2, TPRN, ARHGAP25, SLITRK4, TM4SF18, SEL1L, ACTA1, KRT75, GRK3, NIPBL, KIAA1958

Column: pcbi.1010761.s009.xlsx-Epi_GEMs-V4441
Genes (40): ZNF155, GDF15, NCOA6, NBPF19, MICAL1, RPA1, ATP2B4, ASXL2, DIABLO, TIPARP, PLCL2, MXD1, LILRB4, STEAP1, PIGB, MSMB, TSHZ1, CCAR2, PRKD3, ATMIN, APOE, AKTIP, MNT, FBXO46, FAM53B, MMGT1, EGFL7, C1QB, ARRB1, ZNF37A, HECTD4, ERCC6, CD2, ATP8A1, WBP1, IP6K1, NUP214, RNF144B, PDE4DIP, CCDC30

Column: pcbi.1010761.s009.xlsx-Epi_GEMs-V4442
Genes (39): VPS13A, PMP22, U2AF1L4, MAGIX, ICAM1, SDCBP2, MAD2L1, AGR2, NTHL1, GABARAP, DCLRE1C, ZNF84, SOCS5, TMEM204, LY6D, RAB24, RAP1GAP2, TMEM154, CP, COL8A1, DEPDC5, ITGA1, ERO1B, DAPP1, TRIM58, EVI5L, SEC23IP, SLC10A7, LIMK1, CYB5R5, APH1B, RUBCN, TMEM135, ZBTB33, CD302, MSH3, PXK, PRKD3, TNFRSF25

Column: pcbi.1010761.s009.xlsx-Epi_GEMs-V4443
Genes (39): LY75, TRPV2, EPM2AIP1, DENND4C, ANKDD1A, LRRC8D, PDE6B, CRABP2, ARMCX5, SFI1, DGAT2, ZNF776, MID1IP1, CNOT6, HHAT, ARAP1, HSDL1, ARMC2, NRP1, FMO4, RAB30, OSBPL11, MKLN1, HYCC2, DDI2, ZMAT1, S1PR2, ATP2B1, FCRLA, H4C16, SPEF2, SUSD1, SLC37A3, CACNB1, KIAA2013, NFKB1, TMEM143, HERC2, YTHDC2

Column: pcbi.1010761.s009.xlsx-Epi_GEMs-V4444
Genes (42): TRIB2, CCDC184, ZFP82, PKN2, NEK8, CSRP2, MTM1, TXK, AKR1C2, INTS8, ACOT4, UBE2C, FRYL, SP2, MAPDA, VWA1, F8, OCLN, SPRR2F, NAA30, KBTBD8, CRADD, RASSF6, TCFL5, GNPAT, DMAC2L, PIGB, TUBA1C, ENC1, AKAP8L, C1orf174, RDH5, DPF2, CPAMD8, KLHDC1, LAT2, ZNF407, KDM5C, CWF19L2, POGLUT1, RPS6KC1, SLC24A1

Column: pcbi.1010761.s009.xlsx-Epi_GEMs-V4445
Genes (42): CEP120, CLDN14, EMP1, ZNF562, HUWE1, SLF2, ZMIZ1, GPR18, CDHR3, FCGR2A, ASXL2, SFRP2, ATP13A3, IRF7, SPIN4, DUOXA2, TOR4A, CHFR, WDFY2, NGDN, TENT5C, SYNM, NLRP2, SLC38A7, PALMD, ZNF567, SLC25A26, MSH3, ARSD, DYNC1LI2, TGFBR3, NAB1, THEM4, PLEKHH2, DGCR2, GXYLT1, RGS3, MPZ, SEC24C, JCHAIN, FBXW8, TRIM46

Column: pcbi.1010761.s009.xlsx-Epi_GEMs-V4446
Genes (43): KDM2B, GEM, POFUT4, ABL2, ITGAE, SIRPA, GPR18, ARL11, TNRC18, ABAT, SPIN4, TRIM4, CCL4, TRIM66, CD6, SNX22, SYT11, TMEM88, PHF6, TRIQK, MANBA, INSL3, N4BP2, CSF3, CEP57, RNASE1, INTS8, SERTAD2, NAB1, STAMBPL1, LY86, NUP98, RUNX2, CXCR5, CCDC18, IQCB1, NFE2L3, RAB11FIP4, NBPF3, RFTN1, ZNF493, DEPDC5, KCNQ1

Column: pcbi.1010761.s009.xlsx-Epi_GEMs-V4447
Genes (42): DNAJC10, RAB1B, PRSS57, SNX14, ZKSCAN2, TNFRSF10D, NPW, TRIP12, UBE2C, ZNF526, USP6, KLHL28, ZNF333, GOLGA7B, BHLHE40, BCL6, PPP3R1, MT1F, GTF2B, GBP3, WDFY1, ADAT1, NFIL3, PTPRG, MPZL3, SLC16A13, GBP5, ZNF296, MTMR9, KDM5D, COG1, CPEB2, IVL, CEBPD, WRN, CDC42EP4, SFXN3, MIB1, LRP3, SELENOP, CD68, ZNF319

Column: pcbi.1010761.s009.xlsx-Epi_GEMs-V4448
Genes (42): TTYH3, MYO15B, MYADM, SPIN2B, CREB5, IFITM1, SPINK6, NRROS, PTAFR, PRRT3, ZNF77, NXPE3, UBXN11, TAF1, ESYT2, BTN3A3, HAUS3, ADARB1, CSTF2T, FBXO38, TCTA, RREB1, MORN3, TRPM2, GTF2B, ZNF335, HACE1, ZNF701, FBRSL1, DDX3Y, TPP2, TLR1, MRE11, BRD1, MPP1, OCEL1, RIC1, CCDC180, BLTP3B, IDE, IL36G, HTRA3

Column: pcbi.1010761.s009.xlsx-Epi_GEMs-V4449
Genes (41): MCPH1, TTC13, NPW, PIK3R3, SUSD1, PRRT2, VPS13C, SLFN13, UXS1, SLC38A9, MTFP1, GKAP1, G0S2, MON1B, VEGFA, DYRK1B, CHST15, FGFBP1, BPIFB1, ZNF317, PPIF, RAPGEF2, TRIM59, IFI30, TBC1D9, AKAP5, S1PR2, CD24, NVL, RBM12B, MSMB, MCAM, APOL2, TMEM107, GRAP, ADGRF1, WNT5A, THAP1, ZNF764, ID1, CFP

Column: pcbi.1010761.s009.xlsx-Epi_GEMs-V4450
Genes (45): BASP1, BICD1, PLEKHN1, FBLN5, GMCL1, FAS, PAQR3, TDRD3, RERE, ALDH1A3, SLAMF7, RPA1, LILRA2, MMP11, MIEF1, ADTRP, MIIP, UHRF2, ZBED6, GALNT10, TNNT1, MGST1, CEP162, NUDT7, SAP30, ZNF92, SMAD4, EXOC4, MANBA, BMI1, ZFHX3, AOPEP, CD101, FNIP2, SAMD4B, ABCB10, PPIC, ERN1, AQP1, TBX1, SPHK2, ZSCAN26, TBX21, HENMT1, TTC31

Column: pcbi.1010761.s009.xlsx-Epi_GEMs-V4451
Genes (45): SMURF2, GALNT7, PGAP3, OLFML2A, KANSL3, SLC24A4, BTBD9, ATOSB, HDIP1, VPS26B, CLMB, S1PR5, FUT4, ZMAT3, RBM48, RIGI, TNIK, ZNF699, PHF6, ANKRD36B, ZNF212, KCNMA1, CCDC7, MXRA8, RAMP2, TYMP, FAM193A, HS3ST1, NLRP3, IKZF5, RASSF6, MAFF, MEMO1, XIAP, TRAPPC2, LATS1, MAGT1, USP11, SIGLEC10, ASS1, H1-4, CDH11, ITGA2, AGO4, TMEM120A

Column: pcbi.1010761.s009.xlsx-Epi_GEMs-V4452
Genes (38): DNAAF2, CACNA1A, VCAM1, FBP1, PRKAB2, ZNF587B, TMEM62, STX16, ZNF799, ING5, BICDL1, CSGALNACT2, NRF1, PODXL, FXYD2, XPNPEP3, ANKFY1, SOX2, NIN, NEK8, HERC6, ZSCAN26, KAT6A, TRIM14, CFD, INTS6L, OVOL1, AGA, PPP1R16B, CD83, DEPP1, ANXA1, ZBTB22, PGD, A2M, ZNF736, CCR6, CRY1

Column: pcbi.1010761.s009.xlsx-Epi_GEMs-V4453
Genes (44): CHUK, NOD2, LAMP3, C1QTNF3, CEBPA, ZNF8, ZNF638, ZBTB40, SIDT2, ARPIN, CAMK2G, ATF7IP2, TUG1, UBA7, ARHGEF26, THEM4, AJM1, KDM4C, STX11, TAOK2, MED1, TPM2, RCAN2, KLF16, ARID2, ETV2, RDH11, ZSCAN5A, PSCA, ATG2A, YLPM1, TMEM144, FCHSD2, CLCN7, CDHR3, SYNPO, CYBB, AP4S1, BTLA, CENPL, AKAP5, DENND11, HYCC2, GATD3

Column: pcbi.1010761.s009.xlsx-Epi_GEMs-V4454
Genes (45): FBXW4, UNC119, FAM177B, C18orf32, PRDM8, RAB29, ZNF665, RASA4, ZNF414, USP20, FBXL17, SLFN11, GTF2B, CTDP1, DNAAF9, PIK3C2A, POLM, USPL1, S100A7, CCND2, SH3TC1, SNAI2, ADGRF1, LRRN3, DENND4C, ICE2, AGER, KANSL2, KLHL2, ITPRID2, ZNF570, MICA, KLF9, FEM1C, URI1, LILRA2, PIGR, ICAM1, CIDEB, SIRPB1, TBC1D10B, RIC1, IL2RA, HCFC1, WBP2NL

Column: pcbi.1010761.s009.xlsx-Epi_GEMs-V4455
Genes (42): GSR, TASOR, NUDT19, TMEM87B, CXCL3, TBKBP1, HTRA1, ZCCHC7, PRPF18, TPK1, TRAF3, LZTR1, SYNPO, CITED2, ZNF708, PTER, ABTB3, MMP23B, SETX, CCAR2, KLK10, IKZF2, SP140L, TBC1D5, ZNF169, CREB1, GRAMD4, UGDH, TTC21A, HELB, GDPD5, ADARB1, PDZD8, ST3GAL1, AP4B1, CCDC82, CCDC88A, VNN1, PHF8, SLA2, CCDC159, NCK2

Column: pcbi.1010761.s009.xlsx-Epi_GEMs-V4456
Genes (41): ABCC1, TRAPPC11, SFT2D2, ZNF586, NBPF20, PI4KB, LIM2, UBE2W, ZNF277, ASB1, MACIR, IL18R1, SLFN11, SLC17A5, TVP23C, PDIK1L, ATG2A, LMTK3, TPRG1, ZBTB2, TTF1, HSPA6, MGP, PERP, CDH5, CMPK2, SHC1, SLC2A11, TNIK, SLC38A9, TAF1A, TCAF2, FGFBP1, P2RX5, MED13, UBA7, FABP3, ZC3H12A, TBC1D14, STK26, KMT5B

Column: pcbi.1010761.s009.xlsx-Epi_GEMs-V4457
Genes (39): EMILIN1, ZNF302, CEP120, FCER1G, CORO7, PLXND1, RNF43, STX3, SHROOM1, LGALS7, WDR44, ZSWIM8, IL1A, TMED5, C19orf33, ARHGAP25, SLC9B1, PTPRO, DHX57, ZNF10, OSBPL10, BLOC1S3, ITGA2, COQ10A, SLC16A10, CD69, SLC25A26, ZNF217, EGLN1, TRIM58, CCDC9, SGTB, SLC51A, DDX60, ZNF397, ZNF256, LASP1NB, BIRC5, ADCY4

Column: pcbi.1010761.s009.xlsx-Epi_GEMs-V4458
Genes (44): TTC16, ITGAE, CACNB1, GADD45B, GLYR1, SULT2B1, ZNF141, FYCO1, PTAFR, JAK3, SLC25A53, TTC22, POLR3A, AGFG2, LRRK2, S1PR5, MSL2, DUSP23, CLEC11A, PLAU, NMT2, CCDC82, SFT2D2, SLMAP, BLTP3B, LMOD3, AP4S1, SMG7, GRAMD1B, TM4SF1, TMEM170A, SPINK2, SLC24A1, RAB33B, ATP5MGL, MED1, UNC119, ZNF134, LRRC14, HEY1, PITPNM2, ZNF761, OTULINL, HOMER1

Column: pcbi.1010761.s009.xlsx-Epi_GEMs-V4459
Genes (45): TRAFD1, RBL1, UHRF2, LETMD1, ZNF587B, C2CD3, SETX, BEND7, FBLN1, XIAP, TLR2, TMPRSS11D, FPR1, SGSM1, SIK3, TNFSF14, RPS6KB1, SLN, CCL22, UAP1, ZNF121, PPIC, TTF1, PLXDC1, GLYR1, GABPA, ENO3, RRAD, BRD9, CDS2, CENPV, EPS8, ITPKB, GNG4, MAP9, CCL2, TTC12, CDK17, TMEM87B, RTP4, WASHC1, UNC13D, RNF41, ZGLP1, ZNF786
